Gene lists read by software from the paper's tables and supplementary files (Rummagene). Names were converted to human gene symbols, whatever the organism studied; row order is not kept.

Genes (34): CEPT1, FCN3, H2AC20, AGTRAP, FGR, FAAP20, ISG15, TNFRSF18, TCEA3, BOLA1, INSRR, SEMA4A, CD1C, ASAP3, CD1D, NTRK1, SSX2IP, GPX7, THEMIS2, FCRL2, PTGER3, HES2, PEAR1, EBNA1BP2, PRXL2B, SLC22A15, ACTL8, MYCL, MAP3K6, GBP4, CDC14A, H2BC21, SH2D2A, DMBX1
Column: nihms524458.pdf-5-Gene_symbol

Genes (35): ADAMTSL4, SLAMF7, CELSR2, IFI6, H2AC21, PSMA5, SORT1, MMEL1, LDLRAD2, RCC1, CD164L2, TMEM240, COL24A1, CHI3L2, GPR157, SLC2A5, NBPF1, FCRL1, HIVEP3, PRKCZ, HPCA, CFAP57, SEMA6C, TMEM54, DNAJC6, DENND2D, PTAFR, NBPF4, HSPG2, TNFRSF14, CSF3R, DRAM2, ZMYM1, ZNF362, IL23R
Column: nihms524458.pdf-7-Gene_symbol

Paper: PMC4028971
